Gene lists read by software from the paper's tables and supplementary files (Rummagene). Names were converted to human gene symbols, whatever the organism studied; row order is not kept.

Genes (13): FOXO3 GNAQ HIPK3 LRP6 MYO9A PAN3 ROBO2 SMARCA5 WDR77 WWP1 YAP1 YOD1 ZNF609
Column: biomolecules-15-01455.nxml-Table_3-Parent_Gene

Paper: PMC12563729
